Paper: PMC10693639
Source: Rummagene, which extracts columns of genes from supplementary tables. Genes are given as human symbols even where the study used another organism, and not in the table's order.

Column: 41467_2023_43714_MOESM8_ESM.xlsx-Figure_3e-Unnamed_0
Caption: Source Data
Genes (44): KDM5B, NFE2, BACH2, JUND, MBD3, KLF4, CTCF, TOP2A, RUNX2, MAFK, MYOD1, MED1, SPI1, STAT2, IRF3, FOS, JUNB, KDM1A, RELB, SUPT6H, RCOR1, ATF3, KLF5, CHD4, EGR2, JUN, STAT1, TBX21, IRF1, RUNX1, STAT6, TEAD4, EP300, SMC3, E2F1, SIX1, IRF8, BRD4, GRIP1, MAFF, FOSL2, PAX5, ATF4, RING1
